Paper: PMC11993501
Source: Rummagene, which extracts columns of genes from supplementary tables. Genes are given as human symbols even where the study used another organism, and not in the table's order.

Column: 10067_2025_Article_7343.nxml-Table_2-Gene
Genes (10): C9, COQ2, FCGR1A, IFI30, IL36RN, MPO, NAXD, RNASEH2B, SLC29A3, THRB
